Source: Rummagene, which extracts columns of genes from supplementary tables. Genes are given as human symbols even where the study used another organism, and not in the table's order.

Genes (11): CCR7, CD38, CD80, CD86, FPR2, GPR18, IL12B, IL1B, IL6, INHBA, NOS2
Column: jsmr-60-001.nxml-Table_1-Inflammatory_13_14

Genes (9): ARG1, CCL17, CCL18, CHI3L2, EGR2, FN1, IL10, MRC1, MYC
Column: jsmr-60-001.nxml-Table_1-Anti-inflammatory_13_14

Paper: PMC10921093
